Gene lists read by software from the paper's tables and supplementary files (Rummagene). Names were converted to human gene symbols, whatever the organism studied; row order is not kept.

Genes (15): EIF1AY UBC ACTB RPL41 RPS4X SEC11C RPS27A RPL22 SEC11A RPL10A BTF3L4 HSP90AA1 GAPDH RPS14 RPS15A
Column: v1.xml-Table_1-Hub_proteins

Paper: PMC13772826
